Paper: PMC4003560
Source: Rummagene, which extracts columns of genes from supplementary tables. Genes are given as human symbols even where the study used another organism, and not in the table's order.

Column: v1.xml-Table_3-Gene
Genes (6): H6PD, TNS1, NDN, HMGN5, TP53, NCSTN
